Gene lists read by software from the paper's tables and supplementary files (Rummagene). Names were converted to human gene symbols, whatever the organism studied; row order is not kept.

Genes (6): SMURF2, WWP1, WWP2, NEDD4, NEDD4L, ITCH
Column: 41467_2024_48287_MOESM1_ESM.pdf-1-Protein

Genes (6): VANGL2, CNTNAP2, RAB13, ZFYVE26, FLNB, WWP2
Column: 41467_2024_48287_MOESM4_ESM.xlsx-Fig1-Unnamed_3

Paper: PMC11087577
